Gene lists read by software from the paper's tables and supplementary files (Rummagene). Names were converted to human gene symbols, whatever the organism studied; row order is not kept.

Genes (7): ATRX CBX1 CBX5 DNMT1 KMT5C SUV39H2 UHRF1
Column: EMBR-20-e47952-s003.docx-0-Unnamed_0
Caption: list of seven proteins: CBX1 (HP1β), CBX5 (HP1α), ATRX, UHRF1, DNMT1, SUV420H2 and SUV39H2 (**Table EV2**)  Table EV2  Click here for additional data file

Paper: PMC6893284
